Paper: PMC6451634
Gene lists read by software from the paper's tables and supplementary files (Rummagene). Names were converted to human gene symbols, whatever the organism studied; row order is not kept.

Column: 41375_2018_Article_319.nxml--Symbol
Caption: criteria. These included non-synonymous base substitutions and small (<200-bp) insertions or deletions (indels). Table **3**  Patient specific allelic discrimination Q-PCR assay informationCBLDNMT3AFLT3GATA1GATA2IDH2MLL5NF1NPM1-BNPM1-ANPM1-DNRASPTPN11TET2TP53WT1ZRSR2
Genes (38): EZH2, BRAF, ATXN7L1, CHGA, ACTR5, ERG, CBL, CDH1, ELF1, MECOM, BCOR, ASXL1, CSF1R, CDKN1B, CD101, GATA1, CSF2, CEBPA, ABRAXAS2, FLT3, CREBBP, ETV6, CBLB, EP300, DNMT1, FBXW7, ABCA12, CBLC, CDKN2A, CDKN2B, CUX1, DDX18, DNMT3A, ABL1, ATRX, ARHGAP26, CTNNA1, EGFR

Column: 41375_2018_Article_319.nxml--Ensembl_ID
Genes (37): CDKN2A, DNMT3A, EP300, CHGA, CEBPA, EZH2, CDH1, CD101, GATA1, ABCA12, ATRX, ELF1, ARHGAP26, EGFR, FBXW7, ERG, CSF1R, ATXN7L1, DDX18, ACTR5, FLT3, CSF2, BCOR, ASXL1, ABRAXAS2, ABL1, CBLB, CBLC, CTNNA1, BRAF, CDKN1B, CDKN2B, CREBBP, ETV6, DNMT1, CBL, MECOM

Column: 41375_2018_Article_319.nxml--Symbol_1
Genes (37): GATA2, NR5A1, KMT2A, MET, HRAS, IKZF1, MTAP, LCORL, NSD1, HMGA2, NRAS, KIT, HIPK2, NOTCH1, JAK2, KDM2B, LILRA3, KMT2E, MYC, KRAS, KDM6A, MPL, JAK3, NF1, IDH1, NPM1, KMT2C, KDM5A, MN1, INVS, MMD2, IRF1, NLRP1, GNAS, MAP2K5, IDH2, NRDC

Column: 41375_2018_Article_319.nxml--Ensembl_ID_1
Genes (37): IDH1, MN1, GATA2, KMT2D, NR5A1, KMT2E, MYC, GNAS, NF1, KRAS, JAK2, NRAS, HIPK2, NLRP1, MTAP, LCORL, IKZF1, HRAS, KDM2B, NPM1, KMT2C, IRF1, MMD2, MAP2K5, KDM5A, KIT, MET, NOTCH1, HMGA2, MPL, JAK3, INVS, KDM6A, KMT2A, IDH2, NSD1, NRDC

Column: 41375_2018_Article_319.nxml--Symbol_2; 41375_2018_Article_319.nxml--Ensembl_ID_2
Genes (36): RORC, SRSF2, SRPK2, SF3A1, PKP3, PHF12, SOCS1, PRDX2, U2AF2, RAD50, NUP98, SPI1, TET1, RUNX1, SF1, RUNX1T1, ZRSR2, TET2, RAD21, SH2B3, WT1, SF3B1, PHF6, RINT1, ZEB2, U2AF1, STAG2, STK17B, TCF4, PTEN, PRPF40B, RB1, OCA2, PTPN11, TP53, PDGFRA

Column: 41375_2018_Article_319.nxml--Gene_Reference
Genes (14): KMT2E, TP53, NRAS, FLT3, NF1, GATA1, ZRSR2, WT1, TET2, IDH2, GATA2, PTPN11, DNMT3A, CBL
